Paper: PMC3470785 (part 1 of 18)
Gene lists read by software from the paper's tables and supplementary files (Rummagene). Names were converted to human gene symbols, whatever the organism studied; row order is not kept.

Column: NIHMS377161-supplement-12.pdf-1-Unnamed_0
Genes (13): ACTB, DDR1, EPHB3, ESRRA, GAPDH, GUCA1A, HSPA6, PAX8, PTPN21, RFC2, STAT1, THRA, UBA7

Column: NIHMS377161-supplement-12.pdf-2-TRADD
Genes (30): ARF3, BAD, CAPNS1, CBX3, CFL1, CTDNEP1, EIF3D, EIF4G2, FAU, FNTB, GDI2, HNRNPA1, HNRNPC, PLD1, PRPF8, PSMB2, RPL11, RPL17, RPL21, RPL24, RPL27, RPL28, RPL34, RPL35, RPL6, RPL9, RPS27A, SLC25A3, STARD7, TARDBP

Column: NIHMS377161-supplement-12.pdf-4-C11orf58
Genes (26): ACTN4, ANAPC5, AP2B1, AP2M1, APP, ATP6V0E1, CSRP1, DSP, EIF3A, HINT1, HNRNPK, HNRNPU, HSP90B1, LASP1, MLEC, MSN, NUCLEOLIN, PRKAR1A, RAD21, RPL37, RPS10, RPS25, RPS3A, SF3B2, TMEM59, WDR1

Column: NIHMS377161-supplement-12.pdf-6-UBE2D3
Genes (23): CD81, DDX24, EEF1G, GLO1, GOT2, GRN, GSN, HK1, HMGB1, HSPA9, KDELR2, LAPTM4A, LITAF, MAPRE1, NPC2, PPP2R1A, PRKCSH, PTTG1IP, SF3B3, SPTBN1, SRSF11, UBE2L3, XBP1

Column: NIHMS377161-supplement-12.pdf-7-OS9
Genes (21): ACTR1A, ACTR2, CALU, CAPN1, CAPRIN1, FTH1, HNRNPC, NACA, NUMA1, PGK1, PPP1CC, PTP4A1, RAN, RPL10, RPL13A, RPL7, RPS27, SKP1, SRSF2, SUMO3, TPP1

Column: NIHMS377161-supplement-12.pdf-10-KARS
Genes (24): AHCYL1, CCT4, CCT8, CKB, CNOT1, DHCR24, DNAJA1, EIF3F, EPAS1, EPRS1, FLNA, H2AZ1, NCOR1, NOP56, PRDX6, PSAP, PSMB1, PSMD4, RAB11A, RHOC, RNF114, RPS8, S100A10, STRAP

Column: NIHMS377161-supplement-12.pdf-11-PGAM1
Genes (21): AHCY, BTG1, CCT3, EIF4A2, FKBP4, HDGF, HLA-E, KTN1, M6PR, OGA, PALLD, PHC2, PPM1G, RPL23, RPLP2, SRPRA, SSR1, STAT1, TACC1, TAGLN2, TRA2B

Column: NIHMS377161-supplement-12.pdf-17-GPNMB
Genes (19): ARCN1, ARHGDIA, ATP6V0E1, BHLHE40, CHD4, EIF2S1, GNAI3, HAX1, IGFBP7, MBNL1, MFN2, NFE2L2, NMT1, NUDC, PUM1, TERF2IP, TIMP3, TMX2, UBA2

Column: NIHMS377161-supplement-12.pdf-21-EBNA1BP2
Genes (24): ADIPOR2, ARHGEF12, BAZ2A, CCT6A, COPB1, CST3, EMP1, ENC1, ETS2, FLOT2, GPX3, GRHPR, GTF3A, IVNS1ABP, NHERF1, OAZ2, SCP2, SF3A1, SNRPC, STAT6, TMEM109, UBE2D2, VAMP3, YME1L1

Column: NIHMS377161-supplement-12.pdf-24-NQO1
Genes (26): AHSA1, CTSC, DKC1, G3BP1, GSTO1, ITGA3, JUNB, KHDRBS1, LAMB1, MYH11, NFKBIA, PPIF, PPP1R11, PRCP, PUM2, PYGB, QSOX1, RCN2, RRM1, SHC1, SQSTM1, SUPT4H1, SUPT5H, TGFBI, USP7, VBP1

Column: NIHMS377161-supplement-12.pdf-26-KDM5B
Genes (24): ACTG1, CLIC4, CLSTN1, DCTD, DDX39A, FSCN1, GLB1, GYG1, ID2, IRAK1, LAMP1, MCM3, NME1, PODXL, RAE1, SAMM50, SEC23B, SFPQ, SMC1A, SNW1, SORD, TMX4, UQCRQ, VAMP2

Column: NIHMS377161-supplement-12.pdf-27-ANXA2
Genes (26): ACP1, ALDH9A1, AP1G2, CALD1, CNN2, COX7A2, DARS1, EIF3H, GPAA1, ICMT, IFITM1, INPPL1, INSIG1, KRT18, MBTPS1, NBL1, NISCH, OAT, PHB2, PPP1R12A, PRDX3, PWP1, RRAGA, RUVBL1, SND1, ZC3H15

Column: NIHMS377161-supplement-12.pdf-28-ACP1
Genes (24): ARL1, CLPTM1, CNIH1, COPS5, CPSF1, EIF2B1, FXR1, GFUS, GJA1, HSPG2, IER3, IFNGR2, ITGA6, JAK1, KDM3B, KRT19, MARCKS, PACSIN2, RPS17, SCARB2, SMC4, TIMP1, TNC, UBE2L6

Column: NIHMS377161-supplement-12.pdf-29-MARCKS
Genes (23): AKAP1, API5, CCND3, DLG5, DNMT1, ENTPD6, GYS1, HMCES, MYBL2, NIPSNAP1, PEX19, PGRMC2, PMPCB, PPP1R10, PSMA1, PSMC6, RANBP2, SIGMAR1, SRRT, SRSF4, SRSF9, TOX4, TPD52

Column: NIHMS377161-supplement-12.pdf-30-RANBP2
Genes (25): ACIN1, ADD3, BLTP2, CD14, CDC123, CLCN3, COX6C, ECE1, EIF1B, ELAVL1, EPB41L2, GALNT1, JOSD1, LUM, MCM5, MRPL49, NDUFS3, RPA2, SAFB, SGK1, SNX1, SRSF1, TPR, TUBG1, TWF1

Column: NIHMS377161-supplement-12.pdf-32-POLR2B
Genes (22): ATXN2L, ENG, EPCAM, HDAC2, HSPB1, LPCAT1, NET1, PRKAB1, PRKAG1, RNF14, RTL8C, SCARB1, SCCPDH, SH3BP5, SMARCD2, SUPT7L, TBC1D5, TBCB, TIMM17A, UBE3C, USO1, VPS26A

Column: NIHMS377161-supplement-12.pdf-33-EFEMP1
Genes (23): ABCE1, ATMIN, B4GALT1, BNIP3, CAPG, CDC25B, CEACAM5, COL3A1, EFEMP1, GDI1, LIPA, LRRFIP1, MPZL1, NR3C1, PLAT, PON2, PPP2R5C, RYBP, SH3GL1, SRGN, TBL1X, TOMM34, ZFR

Column: NIHMS377161-supplement-12.pdf-34-CYB5R3
Genes (27): AKR1A1, B2M, CD55, CKS1B, CTDSPL, DCN, DVL3, ETFA, FAM3C, FARP1, GNG10, IL13RA1, IMPDH2, LRRC41, MCM6, NSA2, PKP4, PSRC1, RPS4Y1, RRM2, SEC63, SLC20A1, SLC25A36, SSR1, UBE2A, UQCRC1, YY1

Column: NIHMS377161-supplement-12.pdf-36-RSU1
Genes (25): ACAA1, ACAA2, ALDOC, CREBL2, EFNA1, EGFR, EPHX1, EXT1, EXT2, GET3, HNRNPDL, KIF5B, LANCL1, MED13, MEST, NID1, PAPPA, PPP1R15A, PTPN12, SPEN, ST14, ST6GAL1, TWF2, WASHC5, ZNF410

Column: NIHMS377161-supplement-12.pdf-37-SDHD
Genes (21): ALDH3A2, ARHGAP35, CBX6, CTR9, FIBP, HARS1, HNRNPL, IDH3A, KDM5A, KPNA1, MAN2A2, OPTN, PPFIA1, RPL38, SEL1L, SFRP1, SMS, TMEM184B, UBE4A, WIPI2, ZMYM4

Column: NIHMS377161-supplement-12.pdf-38-OPTN
Genes (26): ARFIP2, ARL2BP, BIRC5, BRD4, COPS3, COX7B, CTSL, DGCR2, GOLGA3, IER2, MCM2, NDUFAB1, NOC2L, NUP153, PAF1, PEPD, PLTP, PRMT2, RALB, SEC14L1, SLC39A6, SLC4A2, SNX2, TSPO, UQCR11, VWF

Column: NIHMS377161-supplement-12.pdf-39-DPF2
Genes (27): ABL1, ACTR1B, ADSL, AIMP2, AKR7A2, AREL1, ARHGAP1, CELF2, CNOT8, COPS8, CPNE3, FARSA, LY6E, MMS19, NEDD9, NUP214, NUP62, PKN1, PLIN3, PRP4K, PYCR1, TRAK2, TUBB3, UBAC1, USF2, WWTR1, ZMYND11

Column: NIHMS377161-supplement-12.pdf-41-LSM3
Genes (24): ARFGAP3, BRD8, CHERP, CRK, CUL4B, DES, EIF3M, GATD3, GSK3A, KHDC4, LSS, NFYC, NNMT, NPTN, PARP4, PES1, PLK1, PSMB4, SLC16A1, SLC6A8, STT3A, TRIB1, TSPAN7, UQCRH

Column: NIHMS377161-supplement-12.pdf-42-CDK4
Genes (23): BMI1, CD2BP2, CDKN1A, CYB5R1, DCAF8, DDAH2, FBXO28, G6PD, GBP1, HSD17B10, MTA1, N4BP2L2, NAE1, PDGFRB, PRPF3, RAB13, SERPINF1, SIPA1L1, SPTLC1, STXBP1, TACSTD2, TOMM40, VPS72

Column: NIHMS377161-supplement-12.pdf-43-TACSTD2
Genes (25): ATP5PF, BCR, COL1A1, CSK, CSNK1E, CTSH, EHMT2, FEZ2, FNDC3A, GTF3C1, LAMTOR5, LYPLA2, MTHFD1, MTOR, NDUFA1, PKD1, POLR2G, PPP2R2A, RER1, RSRC2, SMARCA5, STAG1, TAP1, UBE4B, UNG

Column: NIHMS377161-supplement-12.pdf-44-UBE2B
Genes (24): ACADS, CBFB, COX5B, CUX1, FABP5, ITGAV, LEPROT, MAML1, PAM, PMF1, PSMD12, RAB3GAP2, RAP1A, SEC24C, SEC24D, SNX19, SPOCK1, TCEAL4, TK1, TOR1A, TRAM2, TRIM2, UBE2B, UNC119B

Column: NIHMS377161-supplement-12.pdf-45-NKTR
Genes (29): ADAM9, BAG1, BASP1, CARS1, COL1A2, DHX9, DNAJC7, ERCC5, GNPDA1, HTT, IGSF3, KAT6A, KDM5C, KDSR, KEAP1, MARF1, NKTR, NSF, NUTF2, PISD, PPP3CA, PRPF31, RGS2, SRF, TCERG1, TCOF1, TIAL1, USP1, YIF1A

Column: NIHMS377161-supplement-12.pdf-46-RXRA
Genes (21): AP3S1, CTSK, CYP1B1, DDX46, DECR1, DENND2B, ERBB3, ERLIN1, GTF2H1, IDS, LPIN2, MPC2, NOTCH2, PCOLCE, PLSCR1, PPP3CA, PPP3CB, PRSS23, RXRA, SLC35B1, ZER1

Column: NIHMS377161-supplement-12.pdf-47-POLS
Genes (26): ACADM, AFG3L2, ATG5, ATG9A, COPS2, CPSF6, DEDD, EDC4, ELP1, FXYD3, H2AZ2, HCFC1, IDH3G, ITPRID2, MAPRE2, MBD2, PCLAF, PPIE, RANBP1, SLC2A3, SNRPB2, TBCC, TNFAIP2, TRIB2, TRIM29, TUBGCP2

Column: NIHMS377161-supplement-12.pdf-48-DLG1
Genes (23): AIMP1, ARHGEF7, BCL7B, CHMP2B, CRIM1, CRMP1, CTCF, DHFR, DLG1, GALE, GMFB, HMGCR, IRF1, MAPK14, MLH1, MLXIP, PITPNB, PRPSAP1, PRSS8, SMAD4, SPOCK2, VAMP8, VAPB

Column: NIHMS377161-supplement-12.pdf-51-SERTAD2
Genes (24): ACTL6A, ATF3, AXL, DPM1, EFNB2, FASTK, GTF2A2, ITPR2, LMO7, MAP2K1, PDXK, PEX11B, PSMB10, RASA1, RBM15B, RNMT, SDHB, SERTAD2, SLC39A7, SNRPD1, STK17A, UBTF, USP4, WIPF1

Column: NIHMS377161-supplement-12.pdf-54-NNT
Genes (30): ABCC1, AHR, CLDN7, CLPP, DBN1, DRG1, ELOA, ELOC, HEXIM1, INPP1, INTS3, LPP, MMP14, NDUFA7, PLCG1, PPP6R2, PRKACA, SACM1L, SLC25A4, SLC37A4, SPINT1, SS18, STAMBP, STK39, SYNPO, TARBP1, TOM1, TRIOBP, VAMP7, WBP1L

Column: NIHMS377161-supplement-12.pdf-55-GPX2
Genes (25): ABCD3, ATP6V1C1, CDC20, CNPY2, CXCL8, CYTH1, DENND4B, DNAJB12, FAH, FUCA1, GRK6, HPRT1, NDUFB7, OGFR, PBX2, PER1, PIGC, POP4, RALBP1, SLC16A3, SP100, TAF15, TRAF4, TXNL4A, U2AF1

Column: NIHMS377161-supplement-12.pdf-56-NOL7
Genes (21): ADM, ANPEP, ARHGEF11, CDC23, CTSS, E2F1, EPHB4, EPM2AIP1, FAM20B, LSM5, MAP7, MOB4, MSH6, NBN, NUP88, PPP2R1B, SDC3, SIRPA, SRSF3, UNC13B, WFS1

Column: NIHMS377161-supplement-12.pdf-59-SSX2IP
Genes (25): ARHGEF1, BAHD1, BCAS2, C2, C5orf15, CYBA, HMBS, LAMP2, MTSS1, MVD, NAA10, NDUFS1, NOP16, PAPSS2, PIAS3, PRDM2, RABGAP1L, RNASEH2A, SKIC3, SSX2IP, STK10, TCTA, TIMELESS, UROS, ZBTB5

Column: NIHMS377161-supplement-12.pdf-61-RPS2
Genes (26): BCL6, CCDC86, DAPK1, EEF1D, FECH, GPRC5A, HAT1, IMPA2, KIF5C, NECTIN2, NELFA, PAN2, PDGFRA, PICALM, PTK2B, RABAC1, RABEPK, SEC61B, SLC11A2, SPAG5, SPTLC2, TBP, TP53BP2, TRAPPC12, TRIM14, WTAP

Column: NIHMS377161-supplement-12.pdf-62-MAP1A
Genes (27): ABCB6, AKAP11, ARFRP1, ATF6B, CFDP1, DOCK1, FBN2, FXR2, GALT, GATM, GLS, IFIT1, MRPL40, NDUFS8, PAK4, RASSF2, RHOG, RNF8, RRP8, S100A4, SETDB1, SLC33A1, SMARCD1, SRPK2, TFAM, TIMP2, VPS35L

Column: NIHMS377161-supplement-12.pdf-65-RNF44
Genes (25): ADNP2, AP1S2, ATP1A2, BAMBI, CAV2, CNOT4, COL5A1, DMTF1, GNL1, HLA-DQA1, HPS1, IDE, INPP5D, JARID2, LAD1, LMAN1, PSD4, PTPRM, SH2B3, SLC35A1, SNRPE, STX5, TGIF1, VPS11, ZNF148

Column: NIHMS377161-supplement-12.pdf-66-KIFAP3
Genes (22): ATG13, CEBPZ, CRELD1, DHX8, DUSP14, ETV5, EZH2, ITGB1BP1, MAD2L1, MBD1, MMP15, MTF2, MYCBP, ORC4, PDLIM7, PHYH, POLG, PSD3, RBBP8, SLC25A12, TIMM17B, UGDH

Column: NIHMS377161-supplement-12.pdf-67-NDUFB3
Genes (26): AP3M2, APOE, ARMCX2, ARRB2, CTBP1, DGKA, FKBP2, GALNT3, GOLGA1, HES1, KIF3C, LMNA, LZTR1, MFAP1, NELL2, PCF11, PPL, PRPS2, PSG3, PSMA4, PSMG1, RNF6, RPS6KA1, SATB1, SOCS2, TPP2

Column: NIHMS377161-supplement-12.pdf-68-MMD
Genes (26): ARHGAP32, ASF1A, CBY1, CCNA2, CD53, CDH2, CTDSP2, EML3, FAM8A1, IGFBP5, LDB1, MFAP2, MME, MTA2, MTHFS, OCRL, PDCD6, POLD1, RBP1, RPP30, STC2, SUCO, TERF1, TMEM11, TMPO, TP53I11

Column: NIHMS377161-supplement-12.pdf-71-CD4
Genes (29): ADIRF, AFAP1, AGL, ARL4D, BCAT2, COX11, CUL7, DYNC1LI2, ENTREP3, FANCG, FEZ1, GGH, GTF2H4, LOXL1, MAP4K5, MNAT1, NFIL3, OFD1, PCBD1, PTPN18, PTTG1, RABGGTA, SLC7A6, TAF6, TFDP2, TRIM38, UNC50, ZHX2, ZNF185

Column: NIHMS377161-supplement-12.pdf-72-FSTL3
Genes (25): AKAP17A, ALDH5A1, BYSL, CD2AP, COG5, FAIM2, FAM193A, FCHSD2, GPRC5B, IFIT5, IGF1R, INPP5F, NDUFB5, NDUFB6, NDUFS6, PLXNA3, PNO1, POLB, SKP2, SULT1A1, TERF2, TRIM38, WBP4, ZBTB17, ZEB2

Column: NIHMS377161-supplement-12.pdf-73-CPT1A
Genes (30): COBLL1, COIL, COX5A, CPT1A, CTSF, CXCL12, FAN1, FGFR2, FIG4, GNS, HMOX1, MAN2C1, MBNL2, MON1B, NUCB2, PCNT, PLA2G2A, POLR2D, PRKAR2B, SLC25A20, TARBP2, TATDN2, TBCA, TG, TMOD1, TPMT, TRIM13, TTLL3, VPS26C, XRCC1

Column: NIHMS377161-supplement-12.pdf-74-VEGFB
Genes (26): BCL2, DHX16, DIO2, DPP4, E2F3, ERCC1, FMR1, FRZB, FZD7, GSDME, HIBCH, ITPR1, LLGL2, MPG, PDE4B, PHKG2, PKD2, PNPLA6, PUM3, RFC2, RREB1, TBCE, TRMT1, TTLL4, TUBGCP3, ZNF263

Column: NIHMS377161-supplement-12.pdf-75-UTP18
Genes (26): ADCY7, ALDH4A1, ARHGEF17, BAK1, BUB1B, CTSO, DEXI, DLGAP5, EMP3, FOXJ2, GADD45A, GCA, HCCS, HMGB3, ITPKB, JUND, LMOD1, MPHOSPH6, PPFIBP1, PPRC1, RARA, ST3GAL4, STS, TDG, ZKSCAN5, ZNF217

Column: NIHMS377161-supplement-12.pdf-76-STS
Genes (24): AKT2, BCL7A, BLVRA, CD302, CDC42BPA, CSH2, DDX28, DNAJB4, FANCA, GPKOW, LUC7L3, MANBA, MRPS14, MTR, NSUN5, PCGF2, PCYOX1, POLRMT, RPS6KB2, SEMA3C, SLC25A13, SLIT3, TPD52L1, VSNL1

Column: NIHMS377161-supplement-12.pdf-78-VRK1
Genes (28): ACTA1, ADARB1, COX10, COX17, CRCP, DAPK3, DNASE1L1, FBLN2, HEPH, IRF9, LYRM1, MMP11, NLE1, PCCA, PDIA5, PLCB4, RAB11FIP2, RAB21, SCG5, SENP3, SLC4A4, SLC9A6, SMARCA1, SZT2, TUBG2, USP46, VCAM1, WFDC2

Column: NIHMS377161-supplement-12.pdf-79-HPGD
Genes (29): ACVR1, ARG2, ATF6, ATP5F1D, BTN2A1, CHST2, CLCN6, CLDN3, CNN1, CSTF3, CXADR, CXCL9, CYBB, GCLM, GSTA1, HLA-DMB, HPGD, INTS9, KDR, KIF3B, MMP9, MPO, MRPL12, NDST2, NFKBIE, NT5E, PCDH1, TAF1C, TCEA2

Column: NIHMS377161-supplement-12.pdf-80-KIAA0649
Genes (24): ABCD4, CA12, CASP9, CDC6, CEBPD, CHAF1A, CYP27A1, E2F6, F2R, FABP4, FZD6, IFT25, KDM6A, MORC2, NEBL, NMI, NUBP1, PEX3, PPM1A, SLC31A1, STBD1, USP20, ZBTB40, ZNF212

Column: NIHMS377161-supplement-12.pdf-82-LPAR1
Genes (27): AGAP1, CEP104, CHST10, CLN5, FRY, ME1, MEIS1, MIA2, MYRF, NRGN, P3H4, PHACTR2, PLCB2, PRAME, PRKX, PTEN, QPRT, RNF144A, STK3, SUOX, TCEAL1, TCN2, THOC1, TOE1, TOPORS, TPM2, TPST2

Column: NIHMS377161-supplement-12.pdf-83-SLC5A6
Genes (26): ADK, AURKA, CCL4, CCNH, CD48, CDC45, ELL, GNG11, HNMT, IL2RG, LIG3, MAP3K4, NDUFAF1, NFYA, NID2, NRCAM, P2RX4, PDE6D, PREP, RBMX2, SMARCD3, SNAPC2, TESK1, THRA, TYROBP, WHR1

Column: NIHMS377161-supplement-12.pdf-85-KLHL20
Genes (25): ACOT8, APOBEC3G, CD37, CEBPG, CHKB, GRK3, IFNAR1, IQCE, KLHL20, MNT, PCYT1A, PDGFB, PIGR, PPID, PTPN13, RAB32, RALGPS1, RARG, RBM14, RNGTT, RUNX3, SLC31A2, TMEM243, USPL1, ZBTB43

Column: NIHMS377161-supplement-12.pdf-86-ZC3H14
Genes (28): ACOX3, CDK2, CEP164, CHD1, CHKA, DBF4, DCTN3, ELOVL6, FAAH, FADS3, FCER1G, FLI1, GCH1, GLIPR1, GMFG, GNA11, GULP1, HDAC4, NNAT, PPIH, PRELP, PSMC1, RLF, RTN2, SMC2, TK2, VDR, ZNF195

Column: NIHMS377161-supplement-12.pdf-88-LOX
Genes (21): AGA, CD151, CREB1, CTIF, GATB, GOLIM4, GTSE1, MRPS12, MT1X, NEO1, NPR2, PROM1, RGS10, RGS19, RGS4, SRSF10, TECPR2, TMC6, TMEM187, TRIM16, ZNF202

Column: NIHMS377161-supplement-12.pdf-89-SLC25A24
Genes (26): CEP350, CLSTN3, COL16A1, DCAF1, DHX30, ESS2, F3, FGFR3, FLRT2, GOLGA2, GTF3C2, KHSRP, LIMK1, LRP3, MRPL57, NAGLU, NAT9, PIK3CA, POT1, RASSF1, REEP1, SEC23A, SKAP2, SLCO2A1, SP2, TRAF5

Column: NIHMS377161-supplement-12.pdf-90-Unnamed_1
Genes (28): APEX2, APOC1, CAMK1, CD83, EFS, EIF1AY, EML2, FGF2, FLT1, FOLR1, GRK5, GSTM2, IFI6, KCNN4, KIF21B, LARGE1, LCAT, NUP58, PLEKHO2, POLA2, SLC2A5, SLC43A1, SPATA2, TCAF1, TMED2, TRAF2, TRIM24, TTF2

Column: NIHMS377161-supplement-12.pdf-91-ARSA
Genes (27): ALOX5, APOA1, BRPF1, CLDN5, CSTF2, CXCL1, DST, EDNRA, FZD1, GAP43, GAS1, GEM, INA, KIF11, MMP1, OSTF1, PC, PDCL, PLA2G15, PTPRZ1, RABIF, RAD1, SLC16A2, SNCA, ZNF142, ZNF592, ZNF84

Column: NIHMS377161-supplement-12.pdf-92-ENO3
Genes (26): ADCY9, AGTPBP1, ARHGAP11A, BID, CA12, CD44, CDC7, DMTN, DOLK, DPH2, DXO, ELMO1, EVPL, FAM216A, FARP2, HIRIP3, KCNQ1, MYO5A, PDPK1, PHF14, PIK3C2B, PLLP, PPIC, PPP3R1, TBC1D8, TOM1L1

Column: NIHMS377161-supplement-12.pdf-94-MMP19
Genes (26): ASL, BSN, CCDC85B, CCL21, CD22, CGRRF1, CHL1, DKK1, EPHB3, EXO1, FGFR4, HMGCS2, IFT38, KLK3, L1CAM, MIEF1, MMP12, MMP19, MRPL28, PLCG2, PPIP5K1, PPP2R5B, SERPINB2, SLC7A7, STC1, UBOX5

Column: NIHMS377161-supplement-12.pdf-95-UCHL3
Genes (27): APBB3, CCNT2, CCP110, CD52, COL17A1, DPYD, ENOX2, GABPB1, GFER, GOSR1, HOMER3, ITGB3, ME3, NEK2, NEK4, NPR1, NRF1, PARVB, RPS6KA5, S1PR1, SHB, SPOP, TFAP2A, TFF3, TRA2A, TROAP, VCAN

Column: NIHMS377161-supplement-12.pdf-96-RP5-1000E10_4
Genes (29): AFP, ANKRD6, ATP2B2, CDC25A, CDC42EP1, CHGA, F5, FOXA1, HHEX, IFT88, INPP5E, IRAG2, IRS1, KCNK1, KIAA0753, KIF23, LRCH4, LTBP2, MUC2, NFE2L3, PLA2G6, RAPGEF5, RNF24, SGCE, STOML1, STX8, TMEM186, UTP25, WIPI2

Column: NIHMS377161-supplement-12.pdf-98-NUDT1
Genes (26): CHAF1B, DHRS12, DUSP2, EML1, FAS, FEN1, FMNL1, H1-10, HLA-F, HOXB7, IFNAR2, IFT140, IL11RA, MLF1, MYB, NR2C1, PPOX, PRR3, RRAD, RXYLT1, SMAD7, TAP2, THBS4, TTF1, VSIG4, ZBED4

Column: NIHMS377161-supplement-12.pdf-100-MAD1L1
Genes (26): APAF1, BAIAP3, BCL3, EEF1A1, EEF1E1, GCHFR, GJA4, HUS1, IL6ST, JADE3, LCK, MRPL58, MSLN, MTERF1, NAIP, NEURL1, PCSK2, PDPN, PEX1, PLK4, PTGER4, RPS6KA2, SAP30, TAOK2, UGCG, ZNF646

Column: NIHMS377161-supplement-12.pdf-101-BCL3
Genes (28): ADAM12, ALDH3B2, BNIP1, CTNS, DDX6, DYRK1B, E2F1, FST, HPN, INHBA, LYPD3, MLLT3, ORC5, PLN, PRR4, PTPRG, PTPRN, RAMP1, RASSF7, SASH3, SLC10A3, SOX11, SRPX, TNFRSF11B, TOP3A, TOP6BL, TRIM3, VAMP5

Column: NIHMS377161-supplement-12.pdf-102-PLK3
Genes (28): AHDC1, AMMECR1, ATF5, C6orf47, CDK5R1, CENPA, CLASRP, CLOCK, CSTA, DDX10, DDX3Y, EMP2, FGB, GIT2, GJB1, GPC4, GPD1, ITGB4, MAFG, NF2, NKRF, OAS2, PTPRCAP, RAB3A, SH3BGR, SLC67A1, SSPN, TRAPPC6A

Column: NIHMS377161-supplement-12.pdf-103-NMT2
Genes (29): ADORA2A, ARL4A, CCNE2, CFTR, CIB2, CTDP1, FABP7, FGFBP1, FOXN3, GABRP, GNE, GNL3L, HAGH, IFT27, IKZF1, ITGA2, LSM6, MAP3K8, MBNL2, NMT2, ORM1, RAD51, STAT5B, TFF1, TGFA, TRO, VIPR1, VWA5A, ZBTB48

Column: NIHMS377161-supplement-12.pdf-104-CENPE
Genes (29): AOX1, ARHGAP26, ARID4A, ATP6V0A1, AUH, BCAP29, CD79A, ENPP1, EXOSC9, GPR162, IDUA, ING3, ITGAE, KIT, MAMLD1, MAPK8IP2, NAGPA, NCAPH2, NEB, ORC1, PARG, PLEKHA6, PRIM1, SERPINF2, SLC22A5, SLC26A1, SPRR1B, ZBTB1, ZNF7

Column: NIHMS377161-supplement-12.pdf-109-GTPBP1
Genes (28): BAIAP2, BMP2, CD79B, CDC14A, CKMT2, FBXO46, FGL1, FKTN, FYB1, GAD1, GLRB, GTPBP1, HNF1B, HNRNPA2B1, KCNJ8, LRP8, OGG1, PIGA, PRDM2, RBL1, SLC15A2, SMPDL3B, SNRNP35, SNTB2, SPI1, TFAP2C, URB2, ZC2HC1A

Column: NIHMS377161-supplement-12.pdf-110-KIF5A
Genes (30): ACOX2, ACVR2A, AGTR1, APC2, BARD1, CLDN10, CRABP1, CSPG5, DYNC1I1, EHD2, FAM131B, FTSJ1, GGCX, GNA15, MTF1, PEBP1, PFDN4, PHYHIP, PSCA, RAMP3, RCE1, REEP2, S100A1, SH2B2, ST3GAL2, STIL, SULT1C2, TMSB15A, USP13, ZBTB24

Column: NIHMS377161-supplement-12.pdf-112-ATP2B4
Genes (28): ACAT1, ARHGAP44, ATF2, ATP2A1, BMP5, CALB2, CD3E, DAG1, FOXO4, H2AX, HIP1, HPCA, HS3ST1, ITGBL1, MAP3K12, MC1R, MFAP3L, NPAS2, NPY1R, OVGP1, PDGFA, PIGB, PTPN21, RAB35, SAC3D1, SCNN1B, SNAPC1, TBKBP1

Column: NIHMS377161-supplement-12.pdf-113-CASP10
Genes (28): AIFM1, ARHGEF15, BTK, C5, CCL20, CIZ1, CRYM, CYP17A1, DACH1, GCNT1, GJB3, GNLY, IRF5, PLAU, PPP1R1A, PRSS12, PTPN14, SCN1B, SCRG1, SIT1, SRPX2, TCN1, TESK2, UGP2, VGLL1, VIL1, ZNF175, ZNF821

Column: NIHMS377161-supplement-12.pdf-114-GATA4
Genes (30): ABHD2, AQP9, AVIL, BPI, CORO2A, CR2, CSRP3, ETFDH, EXOG, FXN, GEMIN4, GLS2, GSPT2, HAPLN1, HOXD4, KATNA1, KCTD17, LAMP3, MSX2, PAGE4, PCP4, RPP38, RRAGB, RUNX1T1, STEAP1, STRN, TAGLN, TYK2, VAV2, WDR76

Column: NIHMS377161-supplement-12.pdf-115-LIPT1
Genes (28): ALG13, ANGPT1, ANGPT2, BMP1, C1QL1, DIAPH2, ETV6, GGT5, HOXB5, HOXD9, HRH1, LRP6, MYL3, OLFM1, PDE9A, PSG7, PYGM, ROR2, SCYL3, SLC44A4, SLC4A1, SMURF2, SNX7, SYT17, TNFSF12, TRAF1, TRAIP, ZNF652

Column: NIHMS377161-supplement-12.pdf-116-MST1
Genes (31): ALDH3B1, AOAH, CALB1, CDA, CNTRL, CPA1, CRH, CTSG, F10, FGA, FMO1, GAL3ST1, HAAO, KCNA6, KIAA0586, LY75, PAX6, PIP5K1B, PRIM2, PRRG1, PRRG2, RAD52, SH3GL3, SMPD2, SNAPC4, SNRPG, TRADD, TTLL1, WNT2, XPA, ZDHHC24

Column: NIHMS377161-supplement-12.pdf-118-OSMR
Genes (30): ABLIM3, AFF3, BIK, BLM, CBLN1, CD8A, DDX18, DOC2A, DTNA, DUS4L, DUSP9, ENTPD5, EREG, F12, F2, F8, FABP3, FAM50B, GSTM5, KLK7, NCOA2, OGG1, PGAM2, RAMP2, RBM42, SLC27A2, TCAP, TNNI3, VPS9D1, ZNF107

Column: NIHMS377161-supplement-12.pdf-119-FGF7
Genes (27): APOC3, ARVCF, ASPH, CCN5, CD1D, CD2, CLGN, CPA4, GRM3, HMGCS1, HSPB2, IL7R, ITGAM, KLK13, MAT1A, MMP3, NOVA1, NRXN3, POLG2, ROM1, ROR1, SIX1, TCP11L1, TNK1, TRAF3IP3, WASL, ZC3H11A

Column: NIHMS377161-supplement-12.pdf-123-CRHBP
Genes (30): ACTL6B, ADAM28, ADGRG2, AK2, CASP1, CCDC22, CD1C, CD84, CEP135, CEP162, CLCNKB, CYP3A4, ELK4, FOXG1, HABP2, IL15, IQCB1, ITGA9, LEFTY2, LMTK1, MEP1A, NMU, PRRX1, RBM19, S100A3, SOCS6, TBX2, TGM1, TNFAIP6, WNT5A

Column: NIHMS377161-supplement-12.pdf-126-ZNF135
Genes (30): ABCC2, ADORA3, ADRB2, AGAP2, APOBEC2, ARHGAP6, BMP6, CD27, CELA3B, CHP2, CLCA2, CNBP, CRKL, CRYBB1, GABPB1, GJB5, IL13RA2, IL3RA, MAB21L1, MAGI1, PTGIR, PTX3, RHAG, RLBP1, SCML2, SYT5, TPPP, ZC3H7B, ZNF134, ZNF747

Column: NIHMS377161-supplement-12.pdf-127-ZNF623
Genes (30): ANXA11, B4GALT6, CA4, CDSN, CETP, CILP, CLC, CPA2, CST1, EDA, GH2, GRB14, HOXC4, KCNN1, LHX1, LIG4, MEOX2, MMP17, NME5, NRG1, PAX2, PLA2G7, RASA3, RCVRN, SPINK1, SRPK3, TNFRSF10C, WNT10B, YAF2, ZNF507

Column: NIHMS377161-supplement-12.pdf-136-GLRX
Genes (31): APBA1, AQP2, ATF7, BCL2L1, CD5L, CLEC10A, CPSF4, EDNRB, FLT3, FOXN2, GAD1, GPR143, GPR176, IL7, KAT5, KCNJ10, KDM5D, KRT31, NPAS1, NTF3, PDK1, PNLIPRP1, PTPN6, SAG, SCAMP1, SP4, TEK, TULP1, XK, ZNF165, ZNF43

Column: NIHMS377161-supplement-12.pdf-140-Unnamed_0
Genes (28): ACTN3, AMHR2, APOA4, ARHGDIG, BRME1, CDH4, CHAD, DAO, ELANE, EXOG, GCKR, GH1, GNG7, HRK, IL12RB1, LILRA3, MATN1, MXD1, NRG2, PDIA2, PPP1R3A, SALL1, SCEL, SIM1, SLC17A1, SLC1A6, STARD8, ZNF253

Column: NIHMS377161-supplement-12.pdf-141-ICAM5
Genes (30): BAAT, CFHR2, CH25H, CLDN11, CPNE1, CRTAM, DCC, ELK4, GNA13, H4C2, H6PD, HCN4, HTR6, IL11, LCT, NEU3, NFIC, NKX2-2, PCDH8, PMCH, PRKCA, SCN9A, SRD5A2, ST8SIA4, TAT, TGFBR1, TNFSF9, TRIM25, ZNF124, ZNF141

Column: NIHMS377161-supplement-12.pdf-144-SLC16A7
Genes (32): ACO1, AKR1D1, AOC2, CDKL2, CELA2B, CHM, EN2, ERN1, GAB1, HDC, HRC, IL18RAP, KCND2, KCNJ12, LILRB1, LTK, LY6G6C, MBTD1, MED6, NIPBL, OMG, PAX9, PI4KA, PIK3R2, PRKN, RGR, SLC10A2, SLC17A2, SLC18A1, SMAD6, VAMP1, ZFP30

Column: NIHMS377161-supplement-12.pdf-145-GAPDHS
Genes (33): ADCYAP1R1, AKT1, ALPK1, APOBEC1, ARR3, ATP4A, CA5B, CACNA1B, CD101, CDK6, CITED1, CRTC1, DIO3, DLX2, GGT1, GLMN, GNB5, H2AC11, HMMR, HNRNPH3, KCNJ3, MAPK6, MATN4, NTRK2, PFDN5, PHF2, PRKG1, SLC18A3, SULT1A2, TBX5, TONSL, TPSB2, ZMYND8

Column: NIHMS377161-supplement-12.pdf-146-H2AFY
Genes (30): ADIPOQ, AGRP, ALOX12, BPTF, CASP7, CD80, CDH11, CDK3, CETN1, CNTN6, DDR1, DNASE1L2, FRK, GPR19, ISLR, LETMD1, LIMS1, NR1I2, OTC, PTGFR, RBMXL2, SLC10A1, SLC22A1, SLC6A13, SLC9A3, TERT, TNIP1, USP2, ZIC3, ZZEF1

Column: NIHMS377161-supplement-12.pdf-147-SPINK4
Genes (28): ABI2, ANKRD40CL, CALM2, CDON, CYP2A6, DZIP3, EPO, GRIK1, GRM5, GSTT4, KCNA3, KDELR3, MEP1B, MITF, NOX1, PLA2G10, PRKACG, PTBP3, PTPRC, RFPL2, RIPPLY3, SIGLEC7, SIX6, SLC15A1, TNFSF8, VEZT, ZFP69B, ZFY

Column: NIHMS377161-supplement-12.pdf-149-STAU1
Genes (32): ABCB9, AKAP3, ATP12A, ATP5ME, BRS3, CAMKK2, DSC1, ENTPD2, ERCC6, EYA4, FST, GABRB2, GALNT10, HBP1, HMX1, KCNS1, LIG3, LYZL6, MAGEA1, MBP, PLSCR2, PRTN3, PZP, RS1, SLC1A7, SLC30A4, SOX5, TFRC, TGFBR2, USP34, VAMP4, ZNF200

Column: NIHMS377161-supplement-12.pdf-150-IL15RA
Genes (32): ADAM20, BFSP2, COLEC10, CYP7B1, DDO, EDIL3, GK, HCRTR2, HOXD13, HTR1E, IRS4, LECT2, MYF5, NFATC3, NPY5R, PCSK6, PGLYRP1, PIP5K1A, PLA2R1, PPP1R2C, PTGES, RAC2, RAD17, RHBDL1, SCN5A, SLC22A14, SMTN, TFDP3, TREH, VENTX, ZNF132, ZNF177

Column: NIHMS377161-supplement-12.pdf-152-BTN3A1
Genes (29): AQP1, ATP5MC3, BDKRB1, CA7, CDKN2B, CRYGC, CRYGD, CYP2D6, EXOSC10, FGF12, GIPC1, GNAT1, GUCA2B, IL33R, IL4, KCNJ9, MAGEB1, MOGAT2, NFKB2, NGLY1, PFKFB1, POLR1C, PRKG2, SLC6A4, SLC7A11, ST7, TUBA4B, UNC45A, ZNF76

Column: NIHMS377161-supplement-12.pdf-153-P4HA1
Genes (29): ADRA1B, ARHGAP12, ARID1A, ATP5MG, BMP1, CD46, CENPI, CHRNA6, CRYGA, GADD45B, GOLGA6A, HTR4, KCNC3, MAGEB3, MR1, MSL3, OPRK1, OXT, SHH, SHOX, SLC13A2, SLC28A1, SLC4A7, SYNJ1, TBXA2R, TMPRSS11D, XRCC2, ZMYM3, ZNF117

Column: NIHMS377161-supplement-12.pdf-156-C20orf117
Genes (29): ATF7IP, BTBD2, CABP2, CRYGB, CYP2A7, DLG3, DOK4, ESRRB, HINT1, KLRC3, KRT38, MUTYH, NCKAP1, NR6A1, NUP62, PKP2, POLQ, PPP2R3A, PRB1, PSG9, RASSF8, RBCK1, RNF125, SERPINH1, SPAST, TNP2, TPSAB1, ZFP2, ZNF304

Column: NIHMS377161-supplement-12.pdf-157-Unnamed_1
Genes (31): AKAP5, ARSD, ATOSB, CACNB2, CCR2, CRISP3, CSH2, CSN3, CYP2R1, DISC1, DPP6, EGR4, FCN2, HIPK3, HUWE1, KLRD1, KRT33B, NCOR2, OPRD1, PQBP1, PRMT8, PROS1, PSEN1, PSMD9, RAB1A, RBPJ, S100A5, SLC5A2, SORBS3, TMT1A, ZNF711

Column: NIHMS377161-supplement-12.pdf-163-DGKD
Genes (30): AIRE, ANP32E, AP2S1, ARHGAP6, AURKA, AVPR2, CCL7, DMD, EHD1, ISG20L2, LAS1L, MAN1A1, MKRN1, NDEL1, PABPC3, PSD, PSG6, SEMA6C, SIK1, SRP72, TDRD3, TMX1, TSC22D4, TTC3, TTLL5, URM1, VOPP1, YJU2B, ZBP1, ZNF442

Column: NIHMS377161-supplement-12.pdf-169-URB1
Genes (29): AQP6, ATM, BAZ1B, CACNA1E, CD164, CIAPIN1, CLCN1, DTNA, ELAVL2, FCN2, FGF6, FGR, GLP1R, GRAP2, HNF4A, HOXB3, IGF1R, ING1, KCNJ5, LRP8, MAX, MSR1, PTN, RARB, SHOX2, SLC14A2, SUPT6H, TBPL1, TUB

Column: NIHMS377161-supplement-12.pdf-170-FGF8
Genes (30): ABCC6, CFLAR, CLDN6, CPQ, CR1, DRD5, FRMD4A, GABRD, GJA8, GJC1, GP2, GRIA4, GRM2, HIC1, HOXA11, IKZF4, KLF12, KRT33A, LGALS2, LMX1B, MYO9B, NECTIN1, PGM5, RAB3D, RRAS2, SCNN1D, SOX21, SSTR1, XPNPEP1, XPO7

Column: NIHMS377161-supplement-12.pdf-173-TUBB1
Genes (24): ACTN1, CD6, EIF4G1, EZR, FDFT1, FLNB, HADHA, HOXA3, MACF1, MAPK8IP2, NACA, NTRK1, PARP1, PCBP1, PTP4A2, RAC1, RNF10, SNTB1, SPTAN1, SRRM2, VAT1, VCP, WNT4, XRCC5

Column: NIHMS377161-supplement-12.pdf-174-VCP
Genes (23): BRD2, BSG, CAPN2, CD164, CD24, COPA, CS, DDOST, EID1, EIF3B, HMGN2, HSPA8, MAGED2, PA2G4, PDLIM1, PPP2CA, PRDX1, PRKDC, RPS3, SERINC1, SRSF3, TFRC, TTC3

Column: NIHMS377161-supplement-12.pdf-175-RPL39
Genes (20): ANAPC5, AP3D1, APLP2, CCT5, CDC42, DDX17, EIF2S2, EIF3E, EIF5, HLA-B, HNRNPUL1, NDUFV1, NONO, OXA1L, RAB1A, RAB2A, RBM39, TKT, TMCO1, USP11

Column: NIHMS377161-supplement-12.pdf-178-PTK2
Genes (25): ADH5, ATXN10, CAND1, CANX, CDK16, CSNK1A1, CTNND1, DAP3, ESYT1, G3BP2, GORASP2, HINT1, LUC7L3, PCMT1, POLE3, PSMB6, RPL23A, SNRPB, SRSF1, SUPT6H, TAPBP, THY1, TMED3, TXN, VDAC3

Column: NIHMS377161-supplement-12.pdf-179-GABARAPL1
Genes (20): ATN1, ATP5F1C, ATP6V1D, BSCL2, CAST, CYCS, DDX18, DUSP6, GABARAPL1, LCP1, MRPS18B, NCOR2, PAK2, PLXNB2, PRPF6, PTPA, REEP5, RPS28, TOP1, UBR5

Column: NIHMS377161-supplement-12.pdf-180-C1QBP
Genes (22): ALDH7A1, BECN1, CLDND1, CNP, GGA2, ID1, ILF3, LGALS3, LGALS8, NADK, NXF1, PDHB, PPP4C, PRCC, RNF11, SEC62, SEPHS1, SLC1A5, SPOP, SRI, STAU1, TGFBR2

Column: NIHMS377161-supplement-12.pdf-181-ALDH7A1
Genes (23): AK2, ATP5MC1, CIAPIN1, CRIP2, DUT, EIF3J, ERI3, ERP44, FADS1, HNRNPH3, IFI16, KDM2A, KLF6, KPNB1, LARP4B, NCOA6, NDUFA9, PPIG, RBM10, STAT3, TCF12, TUBB4B, UBC

Column: NIHMS377161-supplement-12.pdf-182-UCP2
Genes (21): ABI1, ANAPC13, ATG13, CADM1, CALCOCO1, COPS7A, DNAJB6, FBXL5, KRT7, KRT8, LONP1, MAGED1, MDK, PINK1, PNRC1, RSRP1, SLC25A11, STAG2, SYNCRIP, TRIO, UCP2

Column: NIHMS377161-supplement-12.pdf-184-RFC1
Genes (23): CCN2, DDAH1, GLOD4, HBP1, IFRD2, JAG1, KRT6A, KRT6B, MCAM, MYD88, NCOA1, NHP2, NR2F2, RAB5A, RNF5, SART3, SH3GLB1, TSPAN1, TSPAN6, TUBA1A, UBA3, UBN1, UFD1

Column: NIHMS377161-supplement-12.pdf-185-TRIP6
Genes (27): AATF, AKR1C3, ASPH, CENPF, CLNS1A, COL6A2, CYTH2, GPM6B, HLA-B, IGL, ITPA, MSMO1, NDRG4, NDUFAF3, PLPP1, PRKRA, PRPF4, QRICH1, RABGGTB, RPS6, RXRB, SNAP23, TAX1BP3, TCF3, TM9SF1, UBE2G1, USP10

Column: NIHMS377161-supplement-12.pdf-186-RABGGTB
Genes (25): ATP2A2, BICD2, CBR1, CETN2, CXCR4, DEPP1, DIAPH1, DR1, EWSR1, FERMT2, FOS, GPC3, KAT5, KLF5, LMO4, MEF2C, NDUFA2, OSBPL2, PIM1, SEC22B, SYT11, TNPO1, TUBB6, WDR45, WDR46

Column: NIHMS377161-supplement-12.pdf-187-TUSC3
Genes (25): ABCF2, CLCN7, DCTN5, DEGS1, EMG1, GHITM, HARS2, KIF1B, KIF1C, KLHDC10, METTL3, MINK1, NFKB1, NR2F6, NUPR1, OGT, PPP6R1, SFN, SLC23A2, SLC39A8, SMC3, SORBS3, STX3, TSPAN4, TUSC3

Column: NIHMS377161-supplement-12.pdf-188-VPS45
Genes (25): ADCY3, BCL2L2, BNIP2, CA2, CASP4, CDC42EP3, CRYAB, GADD45B, GLRX, GPN1, HBS1L, ID4, ISCA1, ITSN1, MRC2, NECAP1, NFIB, NSDHL, PLAGL1, POLR1C, POLR2H, PPM1B, PRKD2, SWAP70, SYK

Column: NIHMS377161-supplement-12.pdf-189-SH2B1
Genes (27): BAD, CITED2, DCN, ECM1, EFEMP2, HNRNPD, IKBKB, KRT14, MAF, MAX, MED21, PI4K2A, PLPP3, PSMD9, PWP2, RAD50, RGS16, RUNX1, SIN3B, STXBP2, TAF11, TFCP2, THAP12, TNFRSF14, TPM4, UAP1, ULK1

Column: NIHMS377161-supplement-12.pdf-193-PSMC5
Genes (28): AKAP13, ARHGEF6, ASH2L, CD34, CD36, CFLAR, CRAT, DGUOK, DPAGT1, EXOSC2, GSTZ1, HDGFL3, HSDL2, IGF1, NCBP1, NDN, PAX8, PLEKHB1, PLPP2, POLR2F, RAB27A, RPA3, SMARCD1, SMYD5, TAF2, TELO2, YIPF4, ZNF32

Column: NIHMS377161-supplement-12.pdf-194-CD36
Genes (29): ACOX1, APOBEC3C, BMP7, CALM1, CD200, DCAF7, DLK1, EED, EPHB2, GATA3, HIP1R, IL10RB, INSIG2, LDLRAD4, MBD4, MXRA5, NCDN, NSG1, PLAAT3, PNMA2, POFUT2, PRUNE1, PSG9, RGL1, RNF113A, RRS1, THBS3, TOR1B, TST

Column: NIHMS377161-supplement-12.pdf-197-DOK4
Genes (28): AKR1C2, CA11, CBX5, CCHCR1, CDKN3, CSF1, ERAP1, EVI5, EYA2, FBP1, FTO, GAS2L1, GM2A, HLA-DRB4, HMMR, IFFO1, MOXD1, MTF2, NCAPH2, NKX3-1, PDE4DIP, PIGK, PTS, SEMA3F, SERPINB3, SERPINB9, SLC35D1, UTP20

Column: NIHMS377161-supplement-12.pdf-201-SPP1
Genes (26): AIF1, AP5Z1, ATR, C3AR1, DHTKD1, FUT4, GGTLC2, GIT2, HOXA9, ITSN2, LEPR, NRXN1, PTPN11, PUF60, RELA, RHOD, SEC31B, SELPLG, SLC16A1, SLC4A7, SLIT2, SMAD6, SPC25, TGFB2, TNNC1, TSPAN5

Column: NIHMS377161-supplement-12.pdf-202-GGT1
Genes (30): AIMP2, ATP2C1, BBS9, BMPR2, BRAP, CASP1, CFLAR, CHTOP, CREM, DUT, EPOR, ESRRG, FAP, FBXL4, FKBP1B, GSK3B, HGF, IKBKG, KCNMB1, NFE2, NPPA, NR4A3, OCLN, PARP3, RIPK1, SS18, STAT1, TADA2A, VEGFC, ZNF410

Column: NIHMS377161-supplement-12.pdf-206-SHOX2
Genes (32): ANXA10, CACNB1, CREM, CXCL11, DCTD, DNASE1, DYRK3, ERCC4, GABPA, GCFC2, HIPK3, INHA, ITGAX, KCNJ13, LAMA5, LILRB4, MBP, NFATC1, NR5A2, PDLIM3, PLA2G4A, PMP22, PNN, PTPRJ, RGS20, SEC14L5, SF1, TBC1D22A, TEF, TLR1, TRA2B, TRIM15

Column: NIHMS377161-supplement-12.pdf-207-STX11
Genes (29): ARTN, ATP8A1, B3GALT4, BAG6, BIN1, BMPR2, CDC42, CHRNA3, CMC4, CNOT4, CRYAA, CSF2, DDX11, FZD2, GRM4, HSP90AA1, LILRB3, MOBP, MPZL1, MR1, NR4A1, PLA2R1, PLP1, PPFIA1, PSG1, RAD1, SET, SP100, TFR2

Column: NIHMS377161-supplement-12.pdf-208-IRX5
Genes (29): ABCC8, ADSL, AKAP17A, B4GALT3, CAMP, CUL4B, FLT1, KCNF1, KCNK2, KLRG1, MADD, MPZ, NAT8, NEUROD2, NFX1, PCDH7, PIP5K1A, RAD51B, RGS6, SLC4A7, SYN2, TNFAIP8, TRIM33, TRIOBP, WNT7A, WTAP, ZFAND5, ZMYM2, ZNF174
